Paper: PMC13679013
Gene lists read by software from the paper's tables and supplementary files (Rummagene). Names were converted to human gene symbols, whatever the organism studied; row order is not kept.

Column: 12931_2026_3818_MOESM1_ESM.docx-0-Table_S1_Primer_Sequences_5_3
Genes (19): AEBP1, BNC2, BST2, C3, COPZ2, ELN, GSN, HIVEP1, MMP2, PDGFD, PDGFRB, PLAT, RSPO3, SERPINE2, SPON1, SULF1, SVEP1, TMEM176B, TXNDC5
